Paper: PMC4349595
Gene lists read by software from the paper's tables and supplementary files (Rummagene). Names were converted to human gene symbols, whatever the organism studied; row order is not kept.

Column: 12938_2014_Article_940.nxml--Unnamed_0
Caption: During the experiment, each phase was repeated **2**  Six code examples of different word length N, minimal word distance d min and a symbol set {0,1,2}C1C2C3C4C5C6
Genes (5): C2, C4A, C5, C3, C6
